Paper: PMC4344521
Gene lists read by software from the paper's tables and supplementary files (Rummagene). Names were converted to human gene symbols, whatever the organism studied; row order is not kept.

Column: supp_gkv088_nar-00012-x-2015-File004.docx-1-Primer
Caption: SUPPLEMENTARY DATA
Genes (11): HDAC1, HDAC10, HDAC11, HDAC2, HDAC3, HDAC4, HDAC5, HDAC6, HDAC7, HDAC8, HDAC9
